Paper: PMC10849503 (part 1 of 2)
Gene lists read by software from the paper's tables and supplementary files (Rummagene). Names were converted to human gene symbols, whatever the organism studied; row order is not kept.

Column: media-1.csv--Gene_Name
Genes (101): CYBB CTTNBP2 MIPOL1 METTL13 THUMPD2 KANK4 ELP1 EID1 TCF25 SIRT1 SLC39A13 GPR155 COX7B DPH5 SYNGR1 NEDD4L HSPH1 RNASET2 STAM PPP2R2B FOCAD PPP4R3A PSMC2 OSBPL5 RIMS1 TPCN1 SLC24A4 BICC1 KIF26B CMTM6 MMAB STK17A TSPYL4 CUL2 DNAJB11 SAT1 ZNF511 HEG1 KCNMB4 TTLL1 PMS1 GPR173 DLG5 TXNDC17 DIABLO APEX2 YARS2 HLF ADD1 EML4 EMILIN3 PPP2R2A BABAM2 BCL2 SIN3A CACNA2D2 CEP15 SYN2 SRI UNC13C ZFYVE16 BNIP3 IPCEF1 DEPDC5 SMIM13 CTBP2 GTF2F1 PPP2R3A L3MBTL1 RPS6KA2 SENP6 DHDDS SFRP2 SLC6A11 CFAP97 LSM6 LRFN1 CAPZA2 DUS4L GNPAT MSRB2 GPBP1L1 PRDM1 DPM1 GNG8 RPP30 ZNF592 VWA1 GPR62 REPS1 SDC2 GPRC5A TULP4 COX11 ZNF200 RAB8B DYRK1B HNRNPDL XK MARK3 BAP1

Column: media-2.csv--gene_name
Genes (839): PLIN2 FBXO44 GDPD5 POLR2I IWS1 SMYD2 FAM204A PPP2R2A TUBB2B WDR26 CDH11 MAPK8IP2 LUC7L3 MRPL3 ZNF287 FLYWCH1 SREK1 IGF2BP1 NAA10 SEZ6L2 EPB41L5 ZPR1 TMEM143 NEGR1 MSANTD4 RPL13A FAM20C H2AZ1 EIF3M RPL37 SF3B5 IBA57 ZBTB7A NUCB1 ARPC5 SPA17 POLR3B SLC4A5 KLHL18 FKRP EIF2S1 PCIF1 ROBO1 ST6GALNAC5 MBD5 DCTN1 VTA1 MAN2A2 GALNT9 GALNT16 EEF1A2 C6orf132 ZKSCAN4 ASPNAT RPL38 SPATA33 ABHD13 NCK2 DR1 SUSD2 PPP1R1A COMMD1 VIRMA SRCIN1 KCTD17 MED9 MAPK12 PLXDC2 SLC35D4 LCMT2 LRP1 SUB1 ERGIC2 PRXL2A KXD1 FUCA2 PPP1R14A PSMA3 TOLLIP MARK1 CD63 TNPO3 TPRA1 MRPL2 AGFG2 ZC3H10 CHMP6 SUOX UBE2E3 DCTD LAS1L TIMM8B BAK1 DUSP22 SLC52A2 TCTA RPL34 MRPL36 ATP9B PSMA5 NETO2 ECPAS ZNF638 MARCHF9 MRPS33 DYNLRB1 SSBP2 PDS5A FOXD1 ASB6 ZNF561 RAP2B LYPLAL1 CIB2 ZNF263 SPICE1 CEP95 SHC2 TPRKB SNX24 EEF1AKMT2 LYPD1 CNIH1 GMIP MLYCD GPATCH1 RNF122 PTDSS1 ZBED5 THUMPD3 ATRX MRPS23 FARSB TRMT61B INO80C OGG1 UBE2T WASHC5 CYBC1 TSPAN3 ESD ORMDL1 CDC42EP2 MED22 GAB2 ELMO1 SSBP1 EMC3 SMC3 GPD2 EDA2R KCNAB1 TRAPPC5 CCDC174 TOMM40L MEF2D TM2D1 A4GALT MRPL13 PRR13 AKAP10 TSC22D2 SACS PSMF1 SLC43A2 ELP6 FARSA DCAF13 ZSWIM7 MTHFSD DYM UBE2G1 NOSIP CWF19L2 TIAM2 TBC1D19 MXD4 SUGT1 LMO4 NAP1L1 MAPK10 STOML1 LRP8 DDX5 NAGA ZNF266 HINFP ZZZ3 UBE2N RAP1GDS1 PINX1 GPR135 CARHSP1 XRCC5 PRPF3 TSKU KDM4B ABCB7 EXTL3 ZFTRAF1 MRPS11 NUTF2 SUMO2 TBCD SPCS1 SFXN1 C1orf21 RASSF4 MARVELD1 C11orf58 MYCBP2 TNRC6A YLPM1 RAP1A ZNF445 PGBD5 RPS13 CBFA2T3 RPL11 POLR2K NDUFAB1 ZNF14 BDP1 GPKOW REPS2 CAMTA1 GGT7 GCC1 GSPT1 EIF3E JDP2 SNX12 ESS2 ZNF226 PIGO AGFG1 ARL6IP5 POP4 PSMA4 STARD4 INSYN1 HNRNPA0 TRPV2 CHD4 GTF3C6 SNU13 WNT5B STRA6 NT5C3B AP1G1 FAAH PPP1R3F PKIA KLHL13 TTC9 ABCF3 FAM3A PDHA1 SEMA6A NDUFA9 FAM50A SLC9A3 RNF114 ALYREF DYRK1B GPR173 IFITM10 SEC62 DEPP1 C19orf47 OTUD5 EXOC6B IPO9 POLR2G DNAJA2 MAP3K6 MSH3 MCTS1 ATP7A MPZ EXOSC4 TMEM141 RNF216 THOC5 PLXNB1 PHB1 RUNX1T1 CAMLG PAK1IP1 LRRC61 CEP250 EEF1A1 DNAJC15 RRAGB COA5 DRG1 MRPL55 SLC41A3 SLC30A9 GATAD2A MRPL48 CCDC92 SLC16A2 EFNB2 CUL2 MTFR1L LRPPRC RFX5 BEX3 TRAPPC2L TTLL1 NVL IRX1 VPS8 PSMD9 UVRAG TNIP1 GPAT4 RAE1 PLEKHO1 RGP1 DCXR SYP PANK1 P2RX3 PSMC2 CMSS1 PWP1 GLB1 SYCE1L SMARCB1 BLCAP ZBED4 TANGO2 LOC730098 MAPKAPK3 UBB TDRKH PREP NPM2 RHOQ MED8 REPS1 KIF3C CASK AHCTF1 HIGD2A MVK MAP2K6 OSCP1 PRKCD TMOD3 BPTF SULF1 GLT8D1 POLD4 ZNF236 PCED1A KCNC4 DPH5 SHPK TMED10 APBA2 SART1 RPL30 SNX19 HSBP1 GRK5 NTNG2 ADAM10 LHX4 FBXO41 MEX3B ANKRD29 DARS1 SLC27A5 CREBBP POLR3D PABPC1 ABTB1 PRDX6 TM7SF3 CTNND2 RNF8 MPRIP AGTRAP LGALSL URM1 CYRIB TRAF4 MYO19 UBE2B NGFR ADD2 KNTC1 RPL10A SNRPB UQCC3 RPL6 PRELID1 CHD1 ALG1 CLPP CDC42SE2 LYSMD1 EFCAB11 C9orf72 SNRNP200 UBR5 RPL22 KCMF1 CERS4 N4BP2 BNIP3 PSMB1 PHLDA3 KCTD7 HDIP1 ELAPOR2 FAM241B NOL6 TUSC3 ZNF667 RABAC1 CAMKV PSEN1 NCKAP5L TMEM138 CMIP SLC39A3 ME2 SRD5A3 ATXN10 SUCLG1 ELAVL4 GOLGA4 HNRNPR TMEM234 BCKDK RPL14 DSCAM MFSD11 UQCRB SPTBN2 B4GALT4 STAR TMEM178B JPH3 CENPB MARK3 MAP3K4 YPEL5 RRP12 CIAPIN1 HEXA ARHGEF18 ELOVL6 NUP93 SOX8 RPS6KA2 GSTO1 PAK4 KLC3 RBMX JAKMIP2 JUN TMEM74B PSMD1 SLC38A12 MAGED2 RPL7 FHIP1B RNASET2 POLL FYN NUCB2 EIF2B3 CFAP418 HNRNPDL BCAR3 ZDHHC18 GDAP1L1 METTL22 TEDC1 HNRNPD TKT UBAC1 OIP5 TRIP12 NRSN2 GPT2 GTF3C1 SPPL3 ZNF593 CCNY TMEM214 NAGK B3GALNT2 RPS6KL1 SC5D DUSP28 SINHCAF SHANK2 ST8SIA3 HERC2 CACNG4 FLCN AKR1A1 TXNRD1 ST6GALNAC6 TMEM86A ADNP ATXN7L2 UBASH3B PPP1R3E PEX19 HMG20A MRPL39 NXN GOLGB1 PHC2 EXD2 TP53RK TMEFF2 CELF2 CALCOCO1 TENM3 CADM1 RAN CHCHD5 SVBP MBOAT2 MAPK1 CTC1 BCAS3 ASCC3 ACOT8 OLA1 OTUD7B XRCC1 GFER TCTN3 MPST FOXO3 ZHX3 SLC35E3 SAMM50 CNEP1R1 H4C16 DDRGK1 PNP SDCCAG8 DDX56 ABHD11 MRPL17 C2orf69 GLYCTK SNAP29 CACNA1C C14orf132 USP53 ZNF25 RPS23 MRPL58 SSR1 TUBB METAP2 EXOC3 SOS1 RPS15A KLHL28 TCF25 SLC25A12 MTMR6 TMEM42 DCAF11 FOXK2 RMDN3 PDCD6IP TAF7 MMAB PPP1CC PNPLA8 HOMER2 KIAA0930 MED20 SLC1A4 APP ATG14 SENP6 KIF5C FAM229B RPS12 CEP131 CELF1 STRAP GTF3C2 EMC2 TCAF1 HSP90AA1 KRABD3 OST4 ZNF207 NIPBL ENY2 NDUFC2 MIX23 RTKN ID4 TULP4 SIDT2 COX7B LMO3 PSMB5 HMGB2 NUCKS1 CISD2 IRX2 PPWD1 EIF3H OSBPL5 ADGRL3 UBE2I EIF2B2 RSL24D1 PPCDC TANGO6 MIER1 DGCR6L ZSCAN26 LACTB SMIM10L2A MAST2 ZC3H15 UBE2D2 FDX2 NR1H2 PPP3CC CD200 SRSF9 LIG1 ARMC10 VWA1 DCUN1D5 SOCS2 HUWE1 AP2M1 SRSF7 DCHS1 DNMT3A PPIA MAPRE2 CNPPD1 RPL21 PPP2R3C CELF3 DLL3 SUMO3 PHF6 MFF NAGLU INTS12 CNR1 FAXC TIAL1 MRPL52 AAK1 CDK5 BSDC1 RUVBL2 HINT1 MCM3AP WTAP SF3B3 TRIM24 DVL3 PPIH ACAA1 DOC2A INSIG2 PSME4 PIN1 WSCD1 SLC4A3 EIF4A3 NNAT NECAP2 FRA10AC1 HECTD3 FIG4 SNCA DMAC1 RPS15 WDR1 SGIP1 SLC25A3 AHCY LPCAT3 TM9SF3 MMADHC BTD NCDN ASL MRM3 KIF1C FRY COPS7B MEAK7 SLC29A3 SEC31B HEMK1 DDX52 VAPB ELOC TMEM64 WNT2B SLC8A1 SOX12 GTF2B EXOC4 SYT5 SMURF2 PLEKHA6 SDHAF1 GPALPP1 ARRDC1 ZNF622 SELENOF NCBP3 KAT14 RAD1 DCLRE1B ARLN SH3BP2 RPS27 LGALS3BP FRMD4A COX6C TMEM198 USP28 LSM6 HNRNPLL LDOC1 RPA1 KCNA6 TOMM5 CYB5R3 FRS2 SMG9 TTBK1 PPDPF CYFIP2 ACSF3 PID1 ENAH DLG4 MAP2K5 RRP9 ALKBH3 SHPRH BRCC3 DBNL CCDC71L ZFP62 UBTF FRS3 CRAT AMZ2 NOP58 PHKB ZFPL1 CAND1 MRPL22 APBB3 PTPMT1 ARF6 RUNDC1 BZW1 BRAP LRFN1 ZFYVE27 NUFIP2 AMER3 ALKBH1 SF3B1 SMS PPP1R26 WDR13 MGMT ETS2 SAMD5 B3GAT1 DDX41 SLCO4A1 FABP5 TMEM160 SIPA1L1 CYTH2 C6orf89 CDC37L1 DECR1 POLR3K SAP18 TMSB4X BPHL SATB1 PRKCSH C2CD2L MRPL46 PSMG1 SEMA4D PELP1 MICOS13 PARP1 TM2D2 SLC37A3 CMBL CPNE2 PLRG1 BAG1 SMIM14 FBRSL1 NARF AP1M1 HNRNPF FOCAD C2CD3 PON2 POGLUT1 SCD5 TMEM44 ABHD17A PACS2 LRIG2 HPS1 EDIL3 NUDT16 SLC25A29 GPR62

Column: media-3.csv--gene_id
Genes (1913): PTCHD4 TAB1 GPBP1 UTP15 DAPK1 NSD3 TCP11L1 SLC2A11 OFD1 SH3D19 SAP30L CDC34 ACOT9 YPEL5 MAVS SDCBP EGLN3 DUSP8 EME2 PCDH9 ZNF436 LRATD1 RPL23A CCDC7 PSEN1 TBC1D1 SULT1A3 ZNF589 IKZF5 ZNF415 DDX19A LMBR1 TULP3 DNAAF11 TSPYL4 CTC1 ZNF207 AKT2 ALDH1B1 ELL TUBGCP4 TM2D2 CCDC47 TRMT2A VAMP4 EMB GPR35 FBXO42 HTATIP2 MEF2A SNRPB2 ZNF442 TLE5 MESD FN3KRP AUTS2 ZFAND3 TLCD3A MNMIP1 MAPKBP1 ING1 FAHD2A BUD23 ATG4C RNF141 TMEM268 PNRC2 ECHDC1 ZNF497 C5orf34 ZFP64 SPARC LHPP TRIO SLC8A3 PCDHB10 SAR1A AMER2 TRIM69 RSRP1 CLHC1 SAP30BP MYH10 RYK SLC29A3 POMT2 VPS33A MOCS3 FARSB NRDE2 ZNF532 HNRNPLL FAM228B LARP4B CCT6A ZNF577 SERGEF VCF2 PEAK1 TTF2 CFAP43 KIAA0825 SMIM15 KMT2D KPNA5 RPS23 TMEM39A REEP5 MEX3B SLC35B3 FNDC3B KHNYN BRWD3 CNIH3 ZNF438 NR4A2 TARS1 SC5D PCBP3 RPRD2 LGI2 GOLGB1 GK5 FAM13C POPDC3 KANTR AFG3L2 NIPSNAP2 CCNYL1 SMARCA1 EARS2 CCDC62 TMEM209 YIPF6 SUB1 CLEC16A ELAC1 LASP1NB ABCF2 MRPL52 AZIN2 ZFP2 NFXL1 TFDP1 ZIK1 KCNC2 QSER1 AP5M1 ZNF562 ACTN2 LDLRAD4 SLC6A8 PHB1 KPNA6 ELP2 ZMAT2 CARNMT1 ZNF429 PIGX POLR2F MPDU1 C1orf21 SLF1 ENDOV TVP23A PGBD2 MDGA1 WDR33 FLOT2 BAIAP2 HIBCH SUGT1 TMEM127 SAR1B KLHL42 IPO11 FBXW2 PSMD8 TFDP2 STK17A RRAGD IPO9 TMEM43 RABGAP1 PLA2G6 ADCYAP1 TRIM36 MARK3 TAF10 IRS2 TNC GLUD1 PRSS12 LAMP1 VWA5A RDX ARFIP2 GCFC2 TOGARAM1 CACNB4 SPPL2B SART3 SLC25A46 KCNH1 MAPK10 PHKA1 MPRIP TCF12 AP2A2 ZNF224 GAREM1 SEC61A2 LAMP2 ZNF287 LPCAT2 LONP2 FBXO38 PEX3 RIPK2 PTGS1 VPS13D NMNAT2 MRPS23 RBBP6 FAR2 GPATCH8 TXNL1 GPR27 SPATA2 RGS3 RWDD2A VBP1 SH3GLB1 KAT14 BMP2K USP30 KIF1C RAE1 ABCB7 GVQW3 PTPRN2 KRR1 ZNF24 CCSER2 STX3 RTKN2 EGR1 QDPR CATSPERQ DCAF1 AGBL5 C14orf39 MIER2 ANTXR1 RHEB UBA52 CA11 NPTX1 PKIB INTS10 SRR OLA1 TMEM184C EIF2A RAD51C CLCN4 CKAP2 DCLRE1B TM9SF4 SLC30A10 AGBL4 ERBB2 SPATS2 FAM110B COCH SIRT3 ST7L MRNIP HMX1 CREG2 PLEKHD1 ULBP3 RNF216 SETD9 CLPB SLC25A42 RNF150 ARHGAP39 EML1 PSMD11 GRK4 PTPN4 PAIP2 CD68 SRPK1 NMNAT1 DPY19L4 SLC38A6 FARP1 BAG2 BEND5 ZC3HAV1 JMJD6 GLS MTRES1 SIRAL1 ZBTB7C CLCN3 BBS9 BCL7C SMIM7 DTNA TYSND1 BLOC1S5 PDZRN3 PEX6 HUS1 KATNA1 HEMK1 RPL14 ZNF268 STC2 PMEL USP47 VPS35 DCLK3 TLCD4 AFG1L RBL2 DGAT2 FCHSD1 TBC1D31 CREB3L2 DUSP28 PATL1 PIGN RUFY2 AAGAB ODAD4 ZNF100 FAM120AOS NAV1 TMOD2 USP14 LRRC3 ZBED8L STMN2 PPOX SWT1 FBXO44 PLAA CDKN2B ZNF777 ZEB2 NEDD4L NDUFB3 TBCCD1 CUL2 GPCPD1 RBM8A EPHA5 BNIP3 BMP8A BTN2A2 TP53RK AP3S1 ZNF792 TBX2 STX6 SLC36A4 HOMER2 SAYSD1 DDX59 TRNAU1AP NARF UBE2L3 RPN1 TADA2A FAM13B SF3B3 EMC10 MORC4 GPR173 PHLDA1 THAP2 RUBCN MEF2C MEOX2 FBXO16 DDX42 CNIH1 MOSPD3 DBNL GABPB1 MROH1 TRIP12 KCNJ14 HDDC3 TRIM3 NKAP RALGPS2 CNOT10 TRAF7 TMEM59 GAB1 RXRG PMEPA1 ATR CCDC92B PRRC2B PPRC1 RAPH1 DNAJC18 COQ4 NOPCHAP1 ZNF616 NKD1 ATP13A4 TTC21B CD99 SLC9B1 IL11 CAPRIN2 PDZD2 WDR18 ECM1 ELMO1 ORC2 ID2 AFTPH MTPAP SLC22A23 TMTC3 ARID2 PCGF3 MCM4 GALNT2 SLC12A5 WSCD1 MTR MAX AGPAT3 NGLY1 DCAF11 CTIF TPGS2 UBAP1 USP9X STK24 SRSF7 TIAL1 ZNF850 AVEN CEP44 ABHD14A SDK1 SETD6 ADCY8 CYP2U1 CCNG2 PPIL2 RGP1 RECQL5 NDUFA5 UBE3D DSEL MDM4 RP2 MCTP1 MRPL35 PCDHB12 MTHFD2L FLAD1 FAM3C NUP93 ANKRD10 UBAP2L QRSL1 CSTF2T WDHD1 ZNF680 SLC35B4 ZNF484 POLN PLCE1 ELAVL4 AP1M1 ARMC8 ZMYND19 ANKRD6 ZNF470 ARL4A KCNH7 KDSR B3GAT2 TWSG1 PPP2R5C OSBPL6 AKAP12 POP4 TRIM44 ASPHD1 FGF13 HSPA4L SLC22A4 DDX52 CRTAP TRIP11 ZZZ3 PELO SNRPG MTHFD1 NMRK1 CACNG5 FBXO45 PIK3C3 CEP68 NUFIP1 IDH3A TRIM24 CAVIN4 ZBTB21 RPUSD2 FOXP2 PSMG4 CATSPERG INPP5E FKBP7 FRZB GRIK4 FOXP4 XPOT DCUN1D3 FLT1 STN1 SYT9 TMTC4 ZC3H8 EFCAB11 NFE2L1 TIRAP ARPC5L CTNNAL1 SPATA7 CUL4A FTCDNL1 DDX25 YME1L1 SAMD5 HDX SMURF2 ANAPC1 SEL1L3 ANKEF1 APIP PPP1R11 SLC19A1 TXNDC15 BNC2 RPS6KA3 ZDHHC9 MB21D2 SLC44A2 KLF7 STRIP2 PPP1R3F SCARB2 AK5 ADAM22 RAB8B GTF3C1 AMOTL2 LRP3 MZT2A C17orf67 EPS8 ZFR2 METTL9 TBPL1 JAG1 SRSF12 GLT8D2 EIF1AD RMP64 C2CD2L DYNLT3 HIGD1A ATP2B4 CDC6 ENAH UTP25 ZNF766 MYADM PSENEN ZNF737 DIDO1 ELAPOR2 VWC2L CENPN MTHFD1L SUSD4 ZC3H14 KLHL4 ZNF35 NLE1 LRFN1 ADCY5 CPPED1 MLH3 MRPL33 HNRNPR CNOT8 ZNF382 FBXO27 CTNNA1 GTF3C4 ZNF829 ZC3H13 CPLANE1 MDC1 RAB6D PLCB1 CCDC106 BRAF LGALS8 FBXO25 TRAPPC12 FARP2 CACNA2D3 MRPL2 PLEKHJ1 EFNB1 KIAA2013 NAT16 CELF2 PPP1R1C ABCB10 LEPROTL1 ANKS6 STARD3NL PTPN14 RET PGAP6 AKTIP ERI1 STX5 TMEM86B HPS1 GFM1 ZNF507 ARSG ODR4 CRACD ARMC2 ASPHD2 IFT38 DPYSL5 NEGR1 ALKBH1 CYP2R1 C3orf38 RBM23 NDUFS1 IFITM10 SPTBN2 NTS VPS36 MRPS16 GDF11 DNAJB9 PGRMC2 NUP107 LMF1 VSTM2B LRRN1 SLC10A4 PWWP2A RPL22 PIK3IP1 VSTM2A MBOAT7 MARCKSL1 PLEKHF2 LARP4 PNO1 PML PRPF38A HERC2 NSD1 MVD DZANK1 PAQR8 CHN1 ZFP1 IRF2BP2 TMEM101 RASGRP2 POLR1C ARMC10 DNAJA2 DISP2 WDFY1 TIPRL AP3B1 AOC2 RBM33 ERCC1 ZNF782 OLFM1 BMS1 GALNT13 HTRA2 SLC9A2 CACNA1C NCKAP1 SERAC1 WTIP SMAD4 RAB33B LRRN4CL GPRC5B MAP4 GPR137B DONSON KIAA1328 MED29 MCTS1 CBFB ZNF480 HELQ EMP2 IMPACT LINGO2 PCMT1 SHISA6 USP46 NSL1 SNRK WDR72 CYFIP1 NUS1 LIAT1 MTF2 SPRYD3 GTF2A1 ZSCAN12 TMEM170A SSU72 JAKMIP3 NKRF DMXL1 EPHA8 UBR2 UBE2E3 LAT TP53BP1 SLIT2 CFAP410 UBE2A HAUS2 SMAD3 NR2C1 ARL8B GPN2 PPM1H CYB561A3 NAA15 ANKFY1 KCTD15 INF2 WDR3 FRMD5 FGD5 DENND3 C12orf76 SZT2 KLHL32 PRKRA ZC3H10 SPART CCDC152 PTGES3 KIF26B HNRNPUL2 PEX19 GNL1 ZKSCAN7 TERF2 CTSO NOM1 ASAH1 SLC2A3 LHX9 RCBTB1 IRAK4 FYN TLCD5 CHMP4B GLRX5 TMEM131L USPL1 CALCOCO1 MFF SLC13A3 PLAGL2 RAB3IP LPCAT4 MDH2 ZNF230 NUDT16 COQ7 YTHDC1 MAPKAP1 JARID2 CUX1 CRKL ZNF571 RND2 BDH1 COMMD2 PCF11 NARS2 SALL1 TUSC3 N4BP3 ZNF202 ACAA2 CRTC1 PCDH17 AK3 DNAI4 ZNF780A TNFAIP1 LRRC37A3 GLB1 ZNF568 SIN3A SMIM14 RAB23 THOP1 PLEKHA6 MBD2 IGDCC4 REPS2 DNM1L ZNF843 ADNP TSHZ2 ZNF721 CIAPIN1 C10orf88 TYW5 EEF1AKMT4 SEC22C AMZ2 POU4F1 GRK5 DTWD2 PHKB IST1 TM2D3 MAPRE1 CFAP251 TMED5 ATXN3 UBE2Q1 HMGB3 PLD5 PTGIS C6orf120 CCDC71L WDR55 PHF7 MXI1 CTDSPL2 MEF2D BRINP3 SELENOI GFER GLRX3 ELOA RAD1 ZNG1F MANSC1 NBPF8 RPL7L1 CDC40 MATCAP2 UBAP1L PKIA ATP5MJ NDRG4 HS3ST5 SERINC3 FAM120C FRMD4A SAMD1 WDR26 CCR10 ZPR1 ENGASE FKTN PPP6C CDC23 SLC35F5 FBXL3 RPS15A ZNF281 LRRC49 CACNA1B CINP SMC1A GMPS SLC68A1 ADGRA3 SF3B1 IQSEC2 DYRK3 C21orf91 PRR5-ARHGAP8 DRC4 SORD RMND5A CYB5D2 KCNC4 WAC SSR1 LYRM2 NAA40 TMOD1 ERMP1 G6PD DCP1A SSX2IP LTB4R ZNF133 KIF2A SCO1 DECR2 EIF2S1 CFAP184 CCDC90B SOX6 ENTR1 ARNT ZNF765 FLRT2 C14orf93 DMAC1 NECTIN3 BNIPL ZNF783 GDAP1L1 PYROXD2 FOXP1 ARAP1 PEX5 TRAPPC2B CCDC30 SPRY3 MSANTD1 ACSL3 SGK1 TMEM68 ZDHHC7 PRDM10 FAM227B PRDM2 EPG5 MEAK7 MICAL3 EIF3M FXN ZNF623 H3-3B GATAD2B DPF2 MRPS25 ABHD18 PLRG1 PPP2R2D NCOR1 NCAPG GNG4 USP19 SCN9A TECTA ING5 TMEM69 TCFL5 DCTN5 CYRIB MADCAM1 SLC25A51 GORASP2 ZFP28 KATNAL2 PPHLN1 DNAJC15 SCAMP2 UBASH3B FAM149A CHST11 EIF4E2 GNA13 ZNF75A RUNDC3A PGAP4 UTP3 N4BP1 CYP27A1 MARCHF9 ZMYM4 ALPK3 PPP3CB SRSF5 AP1B1 MAPRE2 MRPL57 SSBP4 GPR161 HACD1 CFL2 HNRNPDL CSRNP2 SLIT3 NDUFA6 NCAPH SHANK3 ANKRD29 LTBP3 ELFN1 TOR1AIP2 SNX24 CDC25C ANTXR2 SEC14L1 PAK2 ABHD6 SLC35D1 DEF8 KDM2A MFSD2B GSPT1 ARL1 BCDIN3D FSTL4 ATP2A2 ALDH5A1 TRAK1 GINS3 PURA NEBL NDST4 CYB5R4 KIN SLC25A16 EFCAB5 TK2 DUSP10 CEP41 MCAT ARL6IP6 CDC37L1 PDS5A OXR1 NDUFA9 DPH5 AGFG1 RAD9A HGSNAT ATL2 SAMM50 PHC3 ATP6V1H RAD51 GPT2 PIM1 PRPF4 RIOK2 MON1B KPNA4 MYO19 MIA2 ABI1 ATAD5 GNB1L ITSN1 EIF4EBP2 C11orf87 SP3 NDST3 AGPAT4 PRKRIP1 SFT2D3 NFATC1 SIKE1 SENP5 CBLN1 DOK1 ATXN7 VAPA SNAPC3 STK10 MRPL32 LRCH3 TTBK1 GOPC RAP1A C6orf89 GNAS RAP1GDS1 CCNB1 LARP6 RFESD RNF40 KCTD9 MAN1C1 USP25 RNASEH1 CNN3 DDX5 MRTO4 FBXL2 THOC3 SLC67A2 PDCD6IP PDK2 NEFL ETS2 ZNF789 FBXL4 ANKLE2 NSUN4 EMC3 B3GNT4 CAPS2 SERPINB9 KNDC1 METAP2 ZNF493 FAM241A IFT43 ERCC8 NT5E GPI SCAMP1 RBM3 FOXK2 TIMM10 ANAPC7 KDM5D ALDH16A1 SPPL3 HADHB FH HLA-A GPR63 SREK1 TCP1 UBIAD1 ZNF605 PPP6R2 STK25 IKBKB TOLLIP SYT7 SPTB MCRIP2 PLXNA2 TOX4 TMEM107 ANXA7 TENT2 DIAPH2 SRD5A1 PRP4K ZNF501 PIK3CA EPS15 TLX2 ZNF473 TIMCC ARK2C SPPL2A TEX30 TRAF4 DHX57 MYO5B FKBP3 ANKRD28 ADH5 C18orf21 CHPF2 WDR73 POLR3G UBE2I GABPB2 EXD3 AKAP8 IFNAR1 RAMAC SLC44A1 RAB10 GPLD1 PDS5B ATP7A LAMC1 ZMYM2 ELAPOR1 DPH3 DIRAS1 TRIQK LNPK ST6GALNAC3 TMA16 HECW1 APCDD1 PXMP4 SMAP1 MTFR1 NTNG2 CLPX SKOR1 POLR2K PDCL DGKZ CALU STAU2 DYNC1H1 FTCD GPR139 AGO4 ARF6 VLDLR TCEAL4 IL20RB GINM1 DCAF6 CACNA1I ATP6V1E2 RBFA TMEM97 ARHGEF1 TMEFF2 EIF1AX BRAP MAPK8IP2 GOLGA7B LACTB NUTF2 MSL1 IMP4 POFUT1 POP1 SNU13 ATM ARPIN DEGS1 ZCCHC7 EP400 RNF44 KCTD1 MYSM1 PRIM1 SERPINB8 TNIP1 UPF3A HLA-DMA ZNF555 RNF114 FMNL3 OPN3 ALS2 MRPS11 KAZN LMNA ERVK3-1 KCTD13 HES7 NET1 ACAT1 UPRT HIVEP3 ZFAND4 SH3BP2 RAB39B DHRSX GTF3C3 PACC1 UBE2J2 RBM41 LRRC37B SMARCA2 CORO1C NIT1 SMIM10L2A GSR GALR1 ACSL6 PPP6R3 P3H1 DAZAP1 LRRC66 PSME4 EVI5 HSPBP1 MSMO1 AMMECR1L SPAG9 TMEM271 FBRSL1 RCCD1 FHIT PRELID3B COG3 GSTO2 TBC1D20 CCDC3 TMSB15B EPS8L2 PRKAA2 IL6ST BTD KBTBD3 TMEM141 DNMT3A NT5DC1 ZXDC ERCC6 PRDX6 DUSP4 ZNF107 COPB2 NDUFS7 ZNF333 ATF1 CCDC122 SNN CIAO1 CPSF6 AHCTF1 NIPA1 BRD4 CTNNBIP1 UBE2H RNF212 ESS2 ZNF135 RABL3 CADPS TMCC3 FGD4 PPP2R5E NUCB2 LRCH1 GAS2L3 PTGR1 TSPOAP1 CNPY3 TSTD3P TGFBRAP1 LDAH AP1AR C15orf61 YIPF4 RPP30 RPA1 CHRNB2 TMEM170B YARS2 SNAP29 FAM162A MPV17 CSNK1E DDA1 GSE1 ZDHHC24 LDAF1 GTPBP8 TSC22D2 ISG15 MICOS10 INTU ACAT2 TMEM18 STAG1 EXOSC7 NENF BACE1 ATP6V0A2 ANKRD9 ITPK1 LIMA1 MCUR1 ZDHHC15 COX11 PLXDC2 FUBP1 MMRN2 PPP4R2 KLHL5 CAMSAP1 ME2 RBAK-RBAKDN ARHGAP22 FKBP15 ATF7IP2 SYAP1 TOR1AIP1 ZNF423 ATG7 ATG10 ASB6 ATPAF1 SFPQ FEM1A EID2B SETDB1 SHANK2 CD47 ELOB BPGM ZNF462 GALNTL6 KNSTRN MLLT10 KCNK2 PTPRD ZNF548 ARIH1 MICALL2 RBCK1 CD55 COTL1 XPNPEP3 FAM110D PGGT1B HS3ST3B1 NADSYN1 NDUFAF4 KIAA0232 FBXL20 SPMIP4 NXPH3 SSBP2 INIP FECH RAB27A LIMD2 N4BP2L1 HNRNPA0 ANKRD12 SUSD6 QSOX2 CAND1 VPS4B ZNF599 FEM1B ETV6 DCUN1D5 CSE1L XTBD1 SEZ6L EPB41L1 EXOC3 RAB1A ANKH CCNY STARD3 EPC1 RBBP4 KHDC1 REEP3 TTC9 METTL14 PJVK RILPL1 CCDC24 KRT222 CD2BP2 SLC6A11 B3GALT2 SNRNP200 CLGN ENSA NUFIP2 SIRT1 ZKSCAN4 TPST2 QTGAL CHMP6 PCDH8 SLITRK1 DNAJC13 GPR180 ST8SIA3 TASP1 ALG13 CFAP418 FUT3 SLC25A3 OTUD7A MPND POLDIP2 ADPRHL1 ZNF283 PPIA AQR DACT1 NAPG MSL2 C2orf68 RER1 SLC45A4 DYNC1LI1 POLH MAPK13 GRB14 BROX ABITRAM KIAA1958 E2F5 ANKRD44 FGFBP3 PDZD11 UVRAG CSTF3 SLC8A2 RBM26 CYP26B1 PCM1 SEMA5B ME3 MYD88 KLHL29 ACD USP15 FLYWCH1 TBCK UBE2R2 SIK3 YY1 ZNF354C WDR53 AZI2 GPRIN2 EPPK1 TIAM2 ZFP30 CEBPG HCFC2 TAP2 L2HGDH SUPT20H ZDHHC17 TSPAN6 CHRNA5 ZNF845 COA5 ZMYM6 RPAP3 RIMKLA CDC27 CNOT1 RPS6KC1 TAF1A PLCB4 TSGA10 USP7 TIMM29 CASTOR2 FBXO22 MINDY4 MGAT2 PCDH12 TSEN15 RBFOX1 MBOAT2 RUNX1T1 DUSP15 AMOT PSD2 SLC25A4 ZNF655 CENPC GNB5 AZIN1 FKBP5 PPIF STMP1 LY6G5C KMT5B MUC19 SLC30A5 NTNG1 PTPN9 ZNF282 SPRED1 OTULIN P4HTM EIF1 SURF6 WDR59 PRXL2C MIB2 TRAF6 BAALC TMEM185A KCMF1 CDKL1 DDX21 MMS22L ZNF827 SYNE3 NIP7 SIRAL2 CYP4V2 DTYMK SRRD ZFPM1 NAA25 AKIP1 DROSHA WDR4 MICU3 KIFC3 TRAM2 LEMD2 GNA12 DIS3 EXTL3 PACS2 XKR6 SEC63 ZFTRAF1 CZIB GEMIN6 LSM8 SNX19 TM9SF3 TMEM237 ZNF93 LANCL3 NEK10 SLC30A7 RPS6KA2 PDGFA JRKL RBMS3 MTCH2 RGS12 NGB LY6E ATPAF2 CREB5 MAU2 MEIG1 IRGQ NCBP1 NCOA1 PPM1A ZDHHC11 PILRA ALAD OSER1 PTPRM RNF115 PPIG ZBTB37 WDR36 SEMA3A CEP63 UBE3C NEMP1 LRRC28 HAUS6 PPP3CA CD58 QTMAN STIM2 PBX1 RNF2 SEPTIN8 SLC38A9 ZNF543 U2SURP RPP25 DOP1A SLC25A53 GTF2H3 ECPAS SEH1L CFAP119 CC2D2A MRPL44 LMBRD1 ABCC5 F11R FZD3 TBC1D8 KDM4C CEP128 THG1L SOCS5 TP53 SLC24A3 FRAT1 UBE2D3 PCCB STK3 CHEK1 COPS2 ENY2 SPRTN VWC2 MKNK1 FBXO9 MBD3 MED31 LUC7L3 NECAP2 GREB1 MRFAP1L1 FUNDC1 SORBS3 CFAP36 RAB21 ZNF180 SMUG1 FILIP1 HSPA1L PINX1 MTBP NABP1 NDC1 PLPP5 ZNF217 TXNL4A SUMF2 SMC3 SLC41A2 ARMCX3 PCDH1 RNF123 SCYL2 EGFR AQP11 RAB11FIP4 TM9SF2 FBXW8 ABHD13 IGSF9B ZNF322 SLITRK5 RAD51D IER5L ELOVL6 TGFBR2 PRR3 RPS6KB1 RANBP2 CLMN CRAT CAPN5 EPM2A CCDC25 CEACAM21 SYP MAP3K7 VHL AP1S2 TMEM255A FBXO48 TUBE1 NDFIP2 ZNF211 GART MKKS PSMA5 LETM2 DLGAP1 NME6 CLN5 USP3 PXYLP1 RRP15 PNPT1 ACTRT3 MCF2L2 LIX1L ZMYM5 CARF DCAF10 NEK4 DRG1 GABRB3 KLHL8 KIAA0513 UQCC2 SLC22A5 ATAT1 TAOK2 KLHDC4 ZNF451 CTNND2 TLN1 TMED10 PLPPR5 ITFG2 DERL1 GID8 PAK4 CHML GPM6B RITA1 SNX1 HSPA4 ZNF704 WDR41 DENND10 HEXIM1 NUP88 AUNIP POU6F1 SARM1 NAMPT H2AJ PDE4B MKRN2 RAB22A PANX2 CAST BTBD7 COX20 TMED4 DLK2 CLPTM1L ATMIN PWWP3A ELP5 DVL3 EXT1 GALK2 RAG1 ZNF738 CHKB BET1 NUTM2E MALT1 HMBOX1 EFHD2 CALB1 MAT2B ZNF345 C1orf52 ZBTB2 COL18A1 CDK12 DDHD2 TRMT1L FBXO10 GLMP CHKA LRRTM4 FAN1 ELP3 ATF3 NME4 PIGL GRIP2 TDG SCUBE1 RSBN1L CCND1 HIF1AN TOX ALG10B ZNF263 TMEM185B KLHL24 ADRA2A LANCL2 MRPS33 TCAIM MAN2A2 GPAT4 AMMECR1 ZNF717 SMCHD1 ARPP21 ATF6 ZSWIM7 RBM17 JAKMIP2 SCFD2 NKX6-1 ZC3H7B CA5B ID4 UBXN8 OAZ1 CISD2 INPP5F SLF2 DESI2 FAM114A2 HMG20A SATB1 ZNF614 SEC62 NCOA7 DIP2A
